Paper: PMC11190235
Source: Rummagene, which extracts columns of genes from supplementary tables. Genes are given as human symbols even where the study used another organism, and not in the table's order.

Column: 41598_2024_Article_65212.nxml-Table_2-Biomarker
Genes (5): WT1, PCM1, TNNT2, NKX2-5, PCNA
